Source: Rummagene, which extracts columns of genes from supplementary tables. Genes are given as human symbols even where the study used another organism, and not in the table's order.

Genes (866): AARS1, ABCB10, ABCB4, ABCD4, ABCG2, ABL2, ACE2, ACTA2, ACTR1A, ACVR2A, ADAM29, ADAMTS5, ADAMTS6, ADGRL1, ADISSP, ADSS2, AGK, AGPAT1, AGPAT3, AGPS, AGTR1, ALPK3, AMDHD2, ANAPC13, ANAPC16, ANKIB1, ANP32B, ANXA1, ANXA3, AP1S3, AP2A1, APOF, APTX, ARAP2, ARFGAP2, ARFGEF3, ARHGDIA, ARHGEF5, ARK2N, ARL2, ARL4A, ARPC5, ASNSD1, ASPN, ASXL2, ATF1, ATG13, ATG9A, ATOSA, ATP13A3, ATP6AP1, ATP6V0A4, ATP7B, ATP8A2, ATXN2L, AUTS2, AXIN2, B3GALT1, B3GAT2, B3GNT2, BACH2, BAD, BAG2, BAP1, BATF, BATF3, BAX, BBC3, BCL3, BCL7A, BCL9, BEND4, BFAR, BHLHE40, BMF, BMI1, BRCA2, BRD4, BRD8, BTAF1, BTF3, BTN3A3, BTRC, C11orf24, C11orf68, C15orf40, C1QB, C1QTNF1, C1orf21, C3, C5AR1, CACNB4, CAMK4, CAMKMT, CAMLG, CAPZA2, CARD10, CARM1, CASD1, CASP3, CASP4, CASQ1, CBX2, CBX4, CCDC170, CCDC28A, CCDC32, CCDC85C, CCDC88C, CCDC93, CCL2, CCNB1, CCT7, CD274, CD28, CD2AP, CD36, CD40LG, CD44, CD47, CD5, CD63, CDC14B, CDC25B, CDC42SE2, CDC50B, CDC5L, CDCA4, CDH9, CDK16, CDK19, CDK2AP2, CDKN2B, CDON, CDS2, CDV3, CELA3B, CEMP1, CEP170, CEP63, CES3, CFAP45, CHAC1, CHERP, CHMP7, CHST12, CIAO1, CKB, CLEC5A, CLOCK, CLTC, CMKLR2, CMTM6, CNNM2, COA4, COASY, COL1A1, COL2A1, COL4A5, COPS7A, CPAP, CPSF7, CREG1, CRIP2, CRKL, CRLF1, CRTAM, CRYAA, CRYZ, CSK, CSN3, CST2, CST3, CTH, CTSD, CXADR, CXCR4, CYB5B, CYLC2, CYP26B1, CYP27B1, CYP4F8, CYTH2, DCAF8, DCSTAMP, DCTD, DCTN5, DDAH1, DDHD2, DDX3X, DEMA1, DERA, DHRS11, DHRS12, DHX35, DHX40, DHX9, DKC1, DLK1, DNAJC11, DNAJC24, DNAJC5, DNAJC6, DNAJC9, DNTT, DOCK4, DPF3, DPYSL3, DTL, DUSP12, DUSP16, DUSP22, DUX4, DVL3, DYNC2I1, DYRK1B, EBP, ECHDC1, EDA, EDN2, EDNRA, EDNRB, EFNB2, EGF, EGFL7, EHD1, EIF2AK3, EIF4A3, ELAPOR1, ELL, ELOA2, ENAH, ENOX1, EPB41L4B, EPHA2, EPHX1, EPM2AIP1, ERAP1, ERF, ERI2, EVI5, EXOC6B, EXOG, F13B, FAM107B, FAM193A, FAM81A, FAM89A, FARP1, FBXO11, FBXO5, FEN1, FES, FGF2, FGF7, FGFR1, FGFR3, FGGY, FGL2, FICD, FIG4, FKBP14, FKBP1B, FKBP4, FKTN, FLOT2, FLT3, FMO3, FOXC1, FOXK1, FOXM1, FRS3, FUCA2, FZD5, GABARAPL1, GABRG3, GAL3ST1, GALNT13, GALR2, GALR3, GALT, GASK1B, GATAD2A, GCC1, GDAP1, GDE1, GDF10, GDF11, GFUS, GGA3, GKN1, GLI1, GLI2, GLRX2, GNAI3, GNB3, GNG5, GOLGA5, GOLPH3L, GOPC, GPNMB, GPR22, GPR63, GRB14, GREM2, GRN, GSDME, GSK3A, GSKIP, GSPT2, GSR, GTF2H1, GUSB, H1-3, HACD3, HAPSTR1, HARS2, HAUS8, HDGF, HDHD2, HEATR5B, HELZ, HERC6, HERPUD1, HEXB, HK1, HLA-DQB2, HNRNPA0, HNRNPDL, HOXA10, HOXA3, HOXB1, HOXB7, HPF1, HPS4, HS6ST3, HSD11B1, HSD17B14, HSDL2, HSPA13, HSPA1A, HSPA1B, HSPA1L, HSPA4, HSPA4L, HSPH1, HTRA1, HTT, IAPP, IBSP, IFNA1, IFNA2, IFNGR2, IGFBP5, IGFBP6, IGFLR1, IKBKB, IL12A, IL13RA2, IL3, ILK, INPP5B, INPP5D, INPP5J, INS, INSL4, INTS14, IPPK, IRAK1, IRF4, ISOC1, ISOC2, ITGA2, ITGA3, ITGAX, KANK1, KANSL2, KANSL3, KCNA5, KCNG3, KCNH4, KCNQ2, KCTD14, KDELR1, KDM7A, KIF1C, KIF21A, KIF2A, KIF5C, KLC1, KLHL24, KMT2C, KPNA1, KREMEN2, KRT12, KRT32, KRT7, KRTAP5-7, L1CAM, LAMA3, LARP1B, LARP4, LATS2, LDAH, LDB2, LIG1, LLPH, LMAN2L, LPCAT1, LRRC20, LRRFIP2, LRRTM2, LSM1, LTA4H, LTAP1, LUZP1, LYSET, LYSMD3, LYZ, MAGEA11, MAGIX, MANEAL, MAPK8, MAPKAP1, MARCHF9, MAST4, MATCAP2, MATN3, MBL2, MDM2, MED1, MED13, MED13L, MESD, METAP2, MEX3C, MFSD12, MIB1, MINK1, MLLT6, MOB3B, MORC4, MOV10, MPC1, MPC2, MPHOSPH8, MPV17, MRE11, MRM1, MRPS10, MSH2, MTFR1L, MTNAP1, MTREX, MYB, MYH11, MYO5B, MYOG, N4BP1, NAA25, NANP, NAT1, NBN, NCAPG2, NCEH1, NCKAP1, NDUFB11, NECTIN1, NELFCD, NELFE, NET1, NFE2L1, NFYA, NIP7, NIPAL2, NISCH, NKX2-3, NKX2-5, NKX3-2, NMT1, NOP10, NOX3, NPTXR, NSL1, NT5DC1, NT5DC2, NUCB2, NUCLEOLIN, NUDC, NUDCD2, NXPH4, OAZ1, OAZ2, ODF2, OMA1, OR2W1, OSBPL3, OSGEPL1, OSTM1, OVGP1, P2RX2, PABIR1, PABIR2, PABIR3, PACC1, PAG1, PAK5, PAN3, PARK7, PAX5, PCBP1, PCBP2, PCNA, PCOLCE2, PCSK1, PDCD2, PDCL3, PDGFRA, PDIA3, PDPR, PEDS1-UBE2V1, PELI2, PEX11A, PHACTR2, PHF5A, PHF6, PHGDH, PHKA1, PHKA2, PHKB, PHLDA3, PHLPP2, PIM1, PIM2, PIM3, PISD, PITPNB, PITPNC1, PKHD1, PLPP6, PLRG1, PLXNA2, PMF1, PMS1, PNISR, PNN, PNP, PNPLA6, POLE3, POLR2D, POLR2K, POLR3F, POU4F1, PPAT, PPIC, PPIL1, PPM1B, PPM1D, PPM1L, PPP1R10, PPP2R5C, PPRC1, PPT2, PQBP1, PRIM1, PRIMPOL, PRKAB2, PRKACA, PRKAR2A, PRKCA, PRKCSH, PRR7, PRRC2C, PRSS16, PSMB7, PSMB8, PSMD5, PSME1, PTGS2, PTPRC, PURG, PWWP2A, PYM1, RAB10, RAB11FIP2, RAB11FIP5, RAB31, RAB3GAP1, RAB40B, RAB8A, RAB9B, RAD51C, RANBP3, RAP2B, RARB, RARG, RARS2, RBBP9, RBM14, RBMY1A1, RDX, RECK, RECQL, RELB, RHOA, RHOT1, RICTOR, RIMKLB, RIMS3, RMI1, RNASE6, RNASEL, RNF144A, RNF144B, RNF19A, RNF217, RNF6, RNPS1, RORB, RORC, RPL17, RPN1, RPRD2, RPS19, RPS6KB1, RPS6KC1, RRAGA, RSRC2, RTF1, RTN1, RUNX1T1, RUVBL1, RXRB, S100A7, S100A7A, SALL1, SARM1, SAV1, SCARA3, SCD5, SCO2, SCP2, SCRN1, SDC3, SDHB, SEC24A, SEC63, SECISBP2, SELENOS, SERF2, SERPINB2, SERTAD4, SESN1, SF3A3, SFRP4, SGK1, SGPP1, SH2B3, SHROOM3, SI, SIAH1, SIK2, SIPA1, SIPA1L2, SIRT4, SKAP2, SLAMF1, SLC15A4, SLC19A2, SLC20A2, SLC25A3, SLC26A4, SLC28A1, SLC2A6, SLC30A10, SLC35A1, SLC35A4, SLC35B2, SLC35B3, SLC35F1, SLC35G1, SLC38A6, SLC39A10, SLC39A9, SLC41A2, SLC4A4, SLC6A14, SLCO1B1, SLFN12, SMAD6, SMAD9, SMAP1, SMG7, SMIM15, SMO, SMOX, SMS, SMURF2, SNRK, SNURF, SNX11, SOX3, SOX9, SPATS2L, SPC25, SPEN, SPINK1, SPRED1, SPRY2, SPRYD3, SPRYD7, SRP72, SRPRA, SRPX, SS18, SSH1, SSRP1, ST18, STAMBPL1, STAT5A, STC2, STING1, STK33, STOX2, STX1A, STXBP3, SULT1B1, SUSD6, SV2B, SYS1, TAF9B, TAGLN3, TARBP2, TAS2R13, TAS2R9, TASP1, TBC1D13, TBC1D2B, TBC1D31, TBL1XR1, TBP, TCF12, TCL1A, TDRD7, TENT5C, TERF2, TERF2IP, TET3, TFAP2A, TFEB, THAP12, THOC2, THUMPD1, TIA1, TIGAR, TIMCC, TIMM17B, TINF2, TJP1, TLK1, TLR1, TMCC1, TMCC2, TMEM115, TMEM161B, TMEM263, TMEM50A, TMPRSS6, TMSB15A, TNFRSF19, TNS2, TNS4, TOX, TP63, TPI1, TPM3, TPO, TRAM1, TRAPPC3, TRAPPC6A, TRG, TRIM28, TRIM68, TRIP6, TRMT13, TRPM1, TSHB, TSPAN5, TSPO, TSPYL2, TTK, TUBB, TUBGCP4, TULP2, TUT1, TXLNA, TXNDC17, UBE2C, UBE2E1, UBE2Q1, UBE4A, UBR3, UCP2, UFC1, UGT2A1, UNC13A, UNC93B1, USP14, USP15, USP19, USP20, USP42, USP53, USP6NL, VAMP7, VANGL2, VCAN, VEGFD, VPREB1, VPS13C, VPS25, VPS26C, VPS36, VPS45, VTN, WARS1, WASHC3, WBP11, WDFY1, WIPF1, WNT3A, WSB1, WT1, WTAP, WWP2, XK, XPO7, YAP1, YRDC, YTHDC1, ZAP70, ZBTB34, ZBTB5, ZBTB8A, ZCCHC3, ZDHHC16, ZEB2, ZIC1, ZNF207, ZNF3, ZNF423, ZNF449, ZNF468, ZNF490, ZNF551, ZNF559, ZNF606, ZNF622, ZNF839, ZNF92, ZNHIT2, ZNRF2, ZNRF3, ZSCAN26, ZSWIM3, ZWINT
Column: pone.0091894.s007.xls-Sheet1-Unnamed_5

Genes (874): AAK1, ABCC5, ABCG4, ABHD13, ABHD17C, ABHD2, ABHD5, ABL1, ACBD3, ACTG1, ACTR2, ACVR1B, ACVR2B, ADAM9, ADAMTS1, ADAR, ADARB1, ADD1, ADM, AFF4, AHNAK, AHR, AHSA1, AIFM1, AKAP1, AKAP11, AKAP13, AKAP9, AKR7A2, AKT1S1, AKT2, AKT3, ALAS1, ALG2, ANKH, ANKRD46, ANKRD52, ANKRD9, ANXA7, AP1G1, AP2B1, AP5S1, ARCN1, ARFIP1, ARHGAP1, ARHGAP12, ARID1A, ARL1, ARL6IP1, ARMH3, ARNT, ARPC2, ARPP19, ARPP21, ARRDC4, ARSJ, ASF1A, ATAD2, ATAT1, ATG16L1, ATP1B1, ATP6V1B2, ATXN3, AUNIP, AURKA, AZIN1, BACH1, BAG5, BAMBI, BASP1, BCL11B, BCL7B, BCR, BICD2, BLOC1S6, BMP2, BMP4, BNC2, BOD1L1, BORA, BPNT2, BSCL2, BSDC1, BSG, BTBD3, BTBD7, BUD23, C12orf76, C18orf32, C21orf91, C2orf15, C5orf15, C6orf62, CA2, CAB39, CAB39L, CACUL1, CADM1, CALD1, CAMSAP1, CAMSAP2, CAND1, CARD8, CASP7, CASP8, CASZ1, CAV1, CCAR2, CCDC117, CCDC137, CCDC34, CCDC6, CCDC68, CCL26, CCNB1IP1, CCND2, CCNJ, CCNL2, CCNT2, CCT6A, CD40, CD69, CDC23, CDC27, CDC37L1, CDC42, CDCA5, CDCA7, CDK14, CDK5R1, CDKN1C, CDKN2C, CDS1, CEBPZ, CELF1, CELF2, CENPA, CENPQ, CEP120, CEP350, CEP57, CERK, CERS6, CGN, CHST15, CHUK, CIB1, CIC, CILK1, CIP2A, CLCN3, CLIC4, CLSTN1, CMPK1, CNEP1R1, CNIH1, CNNM1, CNTN3, COL19A1, COPS2, COQ2, CPNE1, CRK, CROT, CRTAP, CRY2, CSF1, CSF1R, CTDSPL2, CXCL12, CYLD, CYP7A1, DAB2, DAD1, DAZAP2, DDHD1, DDX6, DEK, DENND11, DESI2, DGCR8, DIAPH2, DLC1, DLL1, DMTF1, DNAJB4, DNAJB9, DNAJC12, DNAJC27, DNM2, DNMT3A, DPY30, DPYSL5, DSC2, DSTYK, DUSP14, DUSP5, DUSP8, DYNC1LI2, DYNLL2, DYRK2, E2F2, E2F5, E2F8, EBF3, EEF1AKMT2, EGFR, EGLN3, EGR2, EIF1, EIF2S1, EIF5A2, ELOVL5, ENPP4, ENPP5, EPHA4, ERGIC2, ETF1, ETNK1, EWSR1, EXOC5, EXOC8, EXTL3, EZH1, EZH2, FADD, FAM120A, FAM135A, FAM168A, FAM53B, FAM76B, FAM91A1, FANCG, FASN, FASTK, FBXO21, FBXO28, FBXO3, FBXO32, FBXO8, FBXW11, FBXW7, FGFR2, FH, FHIP2A, FHL3, FLI1, FNBP1L, FNDC3B, FOXJ3, FOXK2, FOXO3, FOXP3, FSAF1, FUBP1, FXR1, FZD6, G6PC1, G6PD, GABBR1, GAN, GAPVD1, GATA6, GATD3, GCLC, GCN1, GFPT2, GHITM, GID4, GLCE, GMFB, GNB5, GNPDA1, GOLGA3, GOLGA8A, GOLT1B, GPBP1, GPD1, GPR137C, GPR180, GRB10, GRSF1, H2AC8, H2AX, H2BC3, H3-3B, HABP4, HADHB, HAND1, HARS1, HBS1L, HDAC4, HECTD2, HEG1, HEY2, HHEX, HIPK2, HIVEP1, HLA-G, HMGB2, HNRNPA1L2, HNRNPF, HNRNPH3, HNRNPU, HNRNPUL1, HOXC6, HOXD1, HOXD8, HPRT1, HSF1, HSP90B1, HSPD1, ID3, IDH1, IGF2BP2, IGSF3, IK, IKZF4, IL10, IL17A, IL17D, IL2RA, IL6R, IL6ST, ILF3, IMPDH1, ING3, IRF1, IRS2, ISL1, ITGA6, ITGB8, ITM2B, ITPR1, ITPRID2, IVNS1ABP, JADE3, JAK2, JARID2, JCAD, JMY, JPT1, KAT2B, KBTBD8, KCNC4, KCNJ8, KCTD18, KDM6A, KDR, KHSRP, KIAA0232, KIAA0513, KIAA1191, KIDINS220, KIF3B, KIFBP, KLF10, KLF11, KLF12, KLF3, KLHL20, KLHL28, KLHL42, KMT5A, KMT5B, LAMC2, LAMP2, LAPTM4A, LBR, LCLAT1, LCOR, LDLR, LENG8, LEPROTL1, LHFPL2, LIN28A, LIN9, LITAF, LMAN2, LMNB1, LPGAT1, LRIF1, LRP6, LRPAP1, LRRC17, LRRC8D, LUC7L2, M6PR, MAN2A1, MAP2K4, MAP3K12, MAP3K20, MAP4, MAPK14, MAPK4, MAPK6, MAPK9, MAPRE1, MAT2A, MAT2B, MBTPS1, MCFD2, MCL1, ME1, MED12L, MED17, MED29, MEPCE, METTL9, MFF, MFHAS1, MFN2, MICA, MICB, MID1IP1, MIER3, MIOS, MIS12, MKNK2, MLEC, MMGT1, MOAP1, MORC3, MPDZ, MPHOSPH9, MPRIP, MPZL1, MREG, MRPL17, MRPL24, MRTFB, MSL2, MSRB3, MTAP, MTERF4, MTF1, MTLN, MUC17, MXD1, MYCBP2, MYCL, MYO5A, NAA38, NAA50, NACC2, NAPEPLD, NCKAP5, NDFIP2, NDNF, NDRG4, NDUFA6, NDUFA7, NEFL, NEO1, NETO2, NFAT5, NFE2L2, NHSL3, NIBAN1, NOS2, NOTCH2, NOVA1, NPAS2, NPM1, NR1D2, NR2F2, NR3C2, NRARP, NRBP1, NRF1, NRIP1, NRXN3, NSF, NUMA1, NUP153, NUTM1, OAT, OBI1, OGA, ORMDL3, OSR1, OTUD4, OXR1, PA2G4, PAFAH1B2, PAK1, PALLD, PAM, PARP8, PAX3, PAXIP1, PCGF3, PCMTD1, PDE3B, PDE5A, PDGFB, PDIK1L, PDK4, PDRG1, PDZD11, PEG10, PEX13, PFKP, PFN2, PGM2L1, PHAX, PHF1, PHF12, PHF23, PHTF2, PIK3CA, PIP4K2A, PIP4P1, PIP5K1C, PKDCC, PKIA, PLA2G15, PLAG1, PLAGL2, PLEKHA1, PLEKHA3, PLEKHA5, PLK2, PLP1, PLS1, PLSCR4, PM20D2, PMEPA1, POLE4, PON2, POU4F2, PPARD, PPARG, PPARGC1A, PPCS, PPIF, PPP1CC, PPP1R11, PPP1R12C, PPP1R3B, PPP2CA, PPP2R1B, PPP2R2A, PPP2R5E, PPP6C, PPP6R1, PPP6R3, PRCC, PRDM15, PRDM8, PRELID3B, PRKAA1, PRUNE2, PRXL2C, PSAP, PSMA2, PTBP3, PTCH1, PTGFRN, PTP4A2, PTPA, PTPN12, PTPN2, PTPRG, PTPRJ, QSER1, RAB11FIP1, RAB18, RAB22A, RAB8B, RAC1, RAD23B, RAG2, RANBP9, RAPGEF2, RAPH1, RASSF2, RB1CC1, RBBP6, RBL1, RBL2, RBSN, RC3H1, REEP3, RELA, REPIN1, RETREG3, REV3L, RFX7, RGL1, RGMB, RGS17, RHEBL1, RHOC, RING1, RIT1, RNF114, RNF128, RNF207, RNF41, RNH1, RNPC3, RPIA, RPL27A, RPP14, RPS6KA4, RRBP1, RRM2, RRN3, RSBN1, RSBN1L, RTL6, RTN3, RTN4, RUFY2, RUNX2, RUNX3, RYBP, S100PBP, S1PR1, SACS, SAMD12, SAP18, SASH1, SATB2, SCAF4, SCAMP2, SCARA5, SCML2, SCN1B, SCPEP1, SDC2, SDCBP, SEC14L1, SEC22B, SEC23A, SECISBP2L, SELENOI, SELL, SEMA4C, SEMA6B, SENP1, SERBP1, SERINC1, SESN2, SET, SETD7, SFXN5, SGCE, SGK3, SGMS1, SGTB, SH2B2, SH3GLB1, SHCBP1, SHH, SHOX2, SIDT1, SIK1, SIN3B, SIVA1, SKI, SLAIN2, SLC11A2, SLC16A2, SLC20A1, SLC25A36, SLC30A7, SLC35D1, SLC37A3, SLC41A1, SLC4A7, SLC6A6, SLC6A8, SLC9A1, SLMAP, SMAD7, SMC1A, SMC4, SMG1, SMOC1, SMPD4, SMURF1, SNAPC1, SNTB1, SNTB2, SNX17, SNX27, SNX9, SOBP, SOCS4, SOD2, SOS1, SOWAHC, SP4, SP7, SPHK2, SPICE1, SPP1, SPRYD4, SREBF1, SREK1, SRP9, SRRM1, SRRM2, SRSF10, SSH2, SSR1, SSR3, ST3GAL5, STAM2, STAT5B, STEAP2, STK11, STK11IP, STK24, STK35, STRN3, SUZ12, SYBU, SYNCRIP, TAB2, TADA2B, TAF4, TAF5L, TAF6L, TAF9, TANC1, TBX1, TBX5, TCEAL1, TCF4, TEAD1, TENT2, TENT4A, TENT4B, TES, TFAP4, TGFBR1, TIMM8A, TIPARP, TIPRL, TLE4, TMED4, TMEM100, TMEM127, TMEM138, TMEM167A, TMEM184B, TMEM25, TMEM45A, TMEM50B, TMEM64, TMEM87A, TMEM9B, TMOD3, TMSB10, TMX3, TNF, TNFAIP8, TNFRSF21, TNKS2, TNPO1, TOGARAM1, TOM1L2, TOP2B, TOPORS, TP53INP1, TPPP3, TPT1, TRAK2, TRAPPC13, TRIM33, TRIM63, TRIO, TRIP10, TRIR, TRPC3, TRPS1, TSLIG3A, TSN, TSNAX, TSPAN3, TSPYL4, TTC33, TTC9, TTPAL, TUB, TXLNG, TXNIP, TYW5, UBC, UBE2B, UBE2E3, UBE2L3, UBE2Q2, UBE2V1, UBL3, UBL4A, UBQLN1, UBR5, UBXN4, UGCG, UGP2, ULK1, UNKL, URI1, USP28, USP37, USP9X, VAMP2, VANGL1, VBP1, VCF1, VEZF1, VGLL3, VHL, VMP1, VPS26A, VPS35, VPS37A, WAPL, WBP1L, WDR1, WDR20, WDR26, WDR4, WDR45B, WNK1, XPR1, YEATS4, YES1, YIPF5, YTHDF3, YWHAH, YY1, ZBTB2, ZBTB33, ZBTB39, ZBTB41, ZBTB44, ZBTB6, ZC3H12C, ZC3H15, ZCCHC2, ZDHHC18, ZDHHC5, ZDHHC7, ZEB1, ZER1, ZFHX3, ZFYVE21, ZIC2, ZIC5, ZKSCAN1, ZKSCAN7, ZNF107, ZNF148, ZNF2, ZNF202, ZNF281, ZNF331, ZNF512, ZNF512B, ZNF618, ZNF652, ZNF655, ZNF680, ZNF791, ZNF800, ZNRD2, ZRANB1, ZWILCH, ZXDB
Column: pone.0091894.s007.xls-Sheet1-Unnamed_6

Genes (855): AADAC, AASDHPPT, ABCF2, ABHD4, ACBD5, ACSL4, ACTA1, ACTR8, ADGRL2, ADIPOR2, ADNP, AFAP1, AGGF1, AGO4, AGPAT5, AGTPBP1, AKT1, ALDH9A1, ALKBH5, ALPG, AMMECR1L, AMOT, AMOTL2, ANAPC1, ANKFY1, ANKRD13C, ANO8, ANP32E, ANTXR1, AP1S1, AP3D1, APH1A, APH1B, APOBEC3G, APOO, AQP11, ARF1, ARF5, ARHGAP28, ARHGEF2, ARHGEF3, ARID3B, ARIH2, ARL4C, ARL6IP5, ARL6IP6, ARL8A, ARMC8, ARRDC3, ASB1, ASH1L, ATF2, ATP5MC2, ATP6V0E1, ATP6V1G1, ATP9A, ATRN, AURKB, AZI2, B4GALT5, BACC1, BAG4, BAG6, BAK1, BATF2, BAZ1A, BBLN, BCL2L11, BCLAF1, BHLHE22, BKGD, BLCAP, BLOC1S2, BLTP1, BMPR2, BNC1, BNIP3, BRMS1L, BRWD1, BSN, BTG1, BTG2, BUB3, C11orf65, C19orf44, C1GALT1, C2orf42, CALM1, CAMK2D, CANT1, CARMIL1, CASP2, CAST, CBX1, CCDC144A, CCL1, CCL5, CCNJL, CCR6, CCR7, CCSER2, CD2, CD4, CD59, CD80, CD83, CD86, CD8A, CDC20B, CDCA7L, CDK2, CDK4, CDKN1B, CENPF, CEP19, CEP55, CEP83, CEP85, CFAP263, CFI, CH25H, CHD1, CHFR, CHGB, CHIC1, CHMP4B, CHPF, CHST14, CIAO2A, CLDN1, CLIP1, CLIP4, CMC4, CNN3, CNPY3, CNTFR, COG1, COL5A3, COQ10B, COQ9, CORO1A, CORO1C, COX14, COX20, COX5A, CPD, CPEB2, CR2, CRABP2, CREB3L2, CREB5, CSNK2A1, CSTF2, CTBP1, CTCF, CTDNEP1, CTDSP1, CTNNBIP1, CUL4B, CUL5, CWC25, CYB5R3, CYBRD1, CYP11B2, CYP19A1, CYP2A6, CYP2U1, CYRIB, CYSTM1, CYTIP, DAPK1, DCAF6, DCAF8, DCBLD2, DCTPP1, DCUN1D2, DDB2, DDR1, DDX17, DDX18, DDX20, DECR1, DFFA, DGKD, DGLUCY, DHX29, DHX30, DHX33, DIP2C, DIPK1A, DKK2, DLG4, DMXL2, DNAH11, DNAI1, DNAJB12, DNAJC1, DNAJC27, DOCK9, DOK7, DPM1, DPY19L1, DPYSL2, DRC4, DSC1, DTD1, DTNB, DUSP2, EBAG9, EBNA1BP2, ECE1, ECH1, EDEM1, EED, EFNA2, EFNA5, EHBP1, EIF1AX, EIF4A2, EIF4E, EIF4EBP1, EIF5A, ELANE, ELK3, ELP5, EMC3, EML4, EPB41, EPC2, EPG5, ERBB4, ERG28, ERMP1, ESPNL, ESRP2, ESYT1, EXOC6, EXT2, FAAP24, FAM217B, FAM222B, FAT1, FBLN5, FBXL19, FDFT1, FHIP1A, FIZ1, FKRP, FLVCR1, FMN2, FMNL2, FNDC3A, FNIP1, FOXD2, FOXF1, FOXJ1, FOXN2, FOXN3, FOXR1, FRAT2, FSCN1, FURIN, FUZ, FZD7, G3BP2, GABARAP, GADD45A, GALK1, GALM, GALNT11, GALNT7, GART, GATA4, GATAD1, GATAD2B, GEMIN4, GEMIN5, GET1, GFM2, GFPT1, GGH, GJA1, GJC1, GKAP1, GLI3, GMNN, GNA12, GNA13, GNAI2, GNB1, GNG12, GNS, GOLGA1, GOLGA8B, GOLM1, GPAM, GPR157, GRAMD1A, GRAMD4, GRHL2, GRIA2, GRK6, GSC, GSE1, GSK3B, H4C15, HACE1, HADH, HAND2, HBP1, HDAC7, HDDC3, HDIP1, HDLBP, HGS, HIPK3, HMGA2, HMGN4, HMMR, HNRNPA1, HOMER1, HOXA13, HOXA5, HOXB13, HPSE, HSD3B1, HYCC2, ID2, IFI6, IFITM3, IFT46, IFT80, IGF1, IGFBP3, IL6, IL7R, INCENP, INO80B, INSIG1, INSIG2, INSM1, IQCE, IQGAP1, IRAK2, IRGC, IRS1, ISL2, ITGAV, JAM2, JUNB, JUND, KAT2B, KBTBD2, KCNF1, KCNQ5, KDM5D, KDSR, KHNYN, KICS2, KIF13A, KIF13B, KLC2, KLF13, KLHDC10, KLHDC8B, KLHL13, KLHL21, KLHL7, KLK10, LAMA1, LAMP3, LCOR, LCORL, LCT, LDAF1, LEF1, LHX2, LIFR, LILRA4, LIN54, LMTK2, LONRF1, LOX, LRATD2, LSM3, MACF1, MAD2L2, MAL2, MAML1, MAP1LC3A, MAP2K3, MAP2K4, MAP2K6, MAP2K7, MAP4K3, MAPKAPK2, MAPKAPK5, MARCHF5, MARCHF6, MBTD1, MCM7, MCRIP2, MDC1, MED19, MED6, MED8, MEST, METTL2B, MFAP1, MGAT4A, MGME1, MGST1, MITF, MKLN1, MKRN3, MMS22L, MNS1, MOB1A, MOSPD1, MOSPD3, MR1, MRPS16, MSANTD4, MTCH2, MTHFS, MTMR9, MTUS1, MYBBP1A, MYBL1, MYCN, MYLIP, MYO1B, MYO6, MYO9A, MYRF, MYT1, NAGPA, NAP1L1, NAT10, NCLN, NDC1, NDRG2, NDUFA2, NDUFA5, NDUFB1, NEBL, NEMP1, NFIX, NFYB, NFYC, NGDN, NHERF1, NIFK, NLE1, NOL4, NOLC1, NOX4, NPC1, NPLOC4, NPNT, NPPA, NPPB, NPTN, NPTX1, NR1H4, NR2C2, NR4A2, NSFL1C, NTNG1, NUB1, NUDT4, NUDT6, NUP43, NUS1, NXPE3, OCA2, OCRL, OPA1, ORMDL1, OSBPL8, OSTF1, PABPC1, PAFAH2, PAK2, PAPOLG, PAPPA, PAQR8, PATL1, PBLD, PBXIP1, PCDH7, PCDH8, PCDHA11, PCNX3, PCTP, PDPN, PEBP1, PEDS1, PER3, PFN1, PGK1, PHB1, PHLDA1, PIAS3, PIP4K2C, PIP4P2, PIP5K1A, PITPNA, PITX2, PJA2, PLEKHA7, PLEKHB2, PLEKHM1, PLGRKT, POC1B, POFUT1, POFUT2, POLR1G, POLR2A, POMC, POU1F1, POU5F1, PPARA, PPFIBP2, PPP2R5A, PPP6R2, PPTC7, PRC1, PRDX1, PRDX3, PRKACB, PRKAR1A, PRKCH, PRKRA, PRKX, PROCR, PROSER1, PRPF39, PRR14L, PRRC2B, PRRT3, PSAT1, PSEN1, PSMA7, PSMD2, PSMD3, PSMD8, PTER, PTPMT1, PTPN1, PTPN13, PUDP, PUM1, PUM2, PURA, PUS7, QKI, QSOX2, RAB11A, RAB1A, RAB21, RAB33B, RAB3B, RAB5IF, RAP1A, RAPGEF5, RASIP1, RASL10B, RB1, RBAK, RBBP7, RBM15B, RBM39, RBM47, RBMY1B, RCHY1, RER1, RETNLB, RETREG2, REXO1, RFK, RGS16, RHOB, RHOU, RHPN2, RLIG1, RNASEH2A, RNF111, RNF141, RNF145, RNF182, RNF2, RNF220, RNF38, RNF7, RNGTT, ROBO2, RPGRIP1L, RPN2, RPP25L, RPS16, RPS6KA5, RRAGB, RTKN, RXFP3, SACK1D, SAMD11, SATB1, SBDS, SCAMP1, SCAMP5, SCARB1, SCD, SCML1, SCN5A, SEC24C, SEH1L, SEL1L, SEL1L3, SELENOF, SEMA6A, SERINC3, SERINC5, SERP1, SERPINE1, SERPINH1, SERTAD1, SETD1B, SETD2, SETD5, SETD9, SF3B3, SFPQ, SFRP1, SGMS2, SGO2, SH3BGR, SH3BP2, SIX4, SLAIN1, SLC12A1, SLC12A2, SLC17A6, SLC22A23, SLC25A28, SLC25A32, SLC25A44, SLC26A2, SLC35G2, SLC38A1, SLC39A11, SLC39A6, SLC7A11, SLC9A6, SMAD3, SMAD5, SMARCA5, SMC2, SMCR8, SMPD1, SMYD3, SNAI1, SNAP91, SNRPA1, SNRPB, SNRPB2, SNX25, SOCS1, SOCS3, SOCS6, SOD1, SOX17, SOX6, SP1, SP110, SP3, SPATA13, SPATA2, SPIRE1, SRCAP, SRGAP1, SRSF10, SRSF6, SSX7, STAG1, STAP2, STAU1, STK39, STOML2, STPG1, STRADB, STX12, STX17, SUB1, SUFU, SUN1, SWAP70, SWSAP1, SYDE1, SYNJ1, SYT15, TAC1, TAF12, TAF3, TAOK1, TBC1D15, TBC1D25, TBC1D5, TBK1, TBX19, TBX3, TCF21, TCF7L2, TCP11L1, TEAD2, TEAD3, TECPR2, TEF, TGFB1, TGFB3, TGIF1, TGOLN2, THRB, TIMP3, TIRAP, TJAP1, TLE1, TLX1, TMBIM6, TMED7-TICAM2, TMED8, TMEM106B, TMEM145, TMEM14A, TMEM170B, TMEM243, TMEM41B, TMEM42, TMF1, TMPRSS11E, TMTC3, TNFRSF10A, TNFRSF11A, TNFSF10, TNFSF12, TNFSF15, TNRC18, TOB1, TOM1, TOMM20, TOR2A, TOR4A, TPRG1, TPRG1L, TPRKB, TRAM2, TRIAP1, TRIB1, TRIM36, TRIM37, TRIM6-TRIM34, TRIM65, TRIM9, TRIT1, TRMT10A, TRPC4, TSGA10, TSLIG2, TTLL7, TUBG1, TUSC2, TUT4, U2SURP, UBAP1, UBE2A, UBE2D2, UBE2N, UBFD1, UBLCP1, UBN2, UBQLN2, UBR7, UCHL3, UCK2, UCN3, UNC13B, URB2, USF1, USP22, USP25, USP31, USP45, USP46, USP7, USP8, UTRN, UVRAG, UXT, VAMP3, VAMP4, VCL, VEZT, VMA22, VPS37B, VSNL1, WAC, WASL, WBP2, WDR81, WFDC6, WNT10A, WNT3, YIPF4, YOD1, YWHAE, ZBED4, ZBTB18, ZC3HAV1, ZDHHC17, ZDHHC21, ZDHHC6, ZFAND6, ZFC3H1, ZFHX2, ZFX, ZFYVE9, ZMYND11, ZNF134, ZNF135, ZNF146, ZNF217, ZNF227, ZNF264, ZNF275, ZNF404, ZNF410, ZNF417, ZNF445, ZNF451, ZNF462, ZNF480, ZNF521, ZNF540, ZNF585A, ZNF625, ZNF644, ZNF689, ZNF77, ZNF770, ZNF773, ZNF776, ZNF85, ZNF875, ZNFX1, ZSCAN29
Column: pone.0091894.s007.xls-Sheet1-Unnamed_7

Genes (12): ALCAM, CMTR2, COG3, EFEMP1, FRMD6, KPNB1, NUTF2, PTMA, RNF150, SLC25A24, SLC31A2, ZNF280D
Column: pone.0091894.s012.xls-Sheet1-Table_S11_Novel_predicted_target_genes_of_ER-α-regulating_miRNAs_confirmed_in_MCF-7_breast_cancer_context
Caption: in the context of MCF-7 cells (Figure 2B and Figure 3B, Table S10 and **Table S11**)  Novel predicted target genes of ER-α-regulating miRNAs confirmed in MCF-7 breast cancer context. (XLS)  Click here for additional data file

Genes (12): ANK3, BCAR3, DHRS3, IL1R1, INHBB, NUAK1, PALMD, PPM1A, PWWP3B, SHISA2, SULF1, TNFRSF12A
Column: pone.0091894.s012.xls-Sheet1-Unnamed_1

Genes (12): ASAH1, CISD1, CLPP, FERMT2, GALNT12, INTS6, KLHL5, LMO2, NDUFA3, NDUFS4, PCNX1, TMUB1
Column: pone.0091894.s012.xls-Sheet1-Unnamed_2

Genes (12): CCNG2, FAM13A, GOLM1, LYPLAL1, MYRIP, NAMPT, NFX1, PNKD, RCAN1, TLK2, YPEL3, ZNF329
Column: pone.0091894.s012.xls-Sheet1-Unnamed_3

Genes (12): ATP5MG, CALCR, CAMK2N1, CDC42EP3, GABBR2, HOXC13, MARCHF7, MRPL35, PGCKA1, PKP1, PPP3CB, SMAGP
Column: pone.0091894.s012.xls-Sheet1-Unnamed_4

Genes (12): ENY2, FAM174B, FKBP3, GOLGB1, IGDCC3, MPZL2, MTCP1, OLFML3, PICALM, PLCB1, TDG, VIRMA
Column: pone.0091894.s012.xls-Sheet1-Unnamed_5

Genes (9): ADCY1, DIP2B, GRAMD2B, KRT81, PRPF19, ROCK2, S100A10, WSB2, YPEL5
Column: pone.0091894.s012.xls-Sheet1-Unnamed_6

Genes (213): ACTN2, ADAM11, ADAMTS18, ADAMTS3, ADAMTS9, ADGRA1, ADGRA2, AGFG2, AHDC1, ALAD, ALCAM, AMBRA1, ANK2, ANKRD12, ANKRD13A, ANO1, ANXA2, AP3B1, AP4E1, ARFGEF2, ARHGAP24, ARHGEF17, ASCL4, ATP8B2, BEND3, BLTP3A, C1QL1, C4orf46, C7orf25, CA7, CACNA1E, CALB2, CAMKK2, CC2D1B, CCDC88A, CELF6, CLCN4, CLDN14, CMTR2, CNMD, CNOT6L, CNTN4, COG3, COG6, COL18A1, CPEB1, CSGALNACT1, CXCL11, DGKB, DIAPH1, DIPK2A, DLGAP2, DLX3, DNAJC3, DRD2, EFEMP1, EHD4, EIF4E3, EMB, EN1, ENPEP, ENTPD5, EP400, EPHB4, ERICH3, FAM135B, FAM13C, FBRS, FBXL16, FGF12, FLRT3, FRMD6, GABRB2, GAD1, GLDN, GMEB2, GNPNAT1, GOT1, GTPBP3, GZF1, HLCS, HMGXB3, HUNK, ICA1, IFFO2, IKZF2, INHBB, IPO11, IPO4, ITGB4, ITM2C, ITPKC, JAKMIP2, JUP, KCNA1, KCNH5, KCNK4, KCNMB2, KLHL1, KPNB1, L3MBTL4, LEP, LRRTM4, LYVE1, LZTS2, MACIR, MAEA, MAN1A2, MAP1A, MDGA1, MDGA2, MEGF10, MGAT1, MICAL2, MPP3, MTHFD1L, MTMR2, MYO19, MYPN, NALF2, NAPB, NEDD4, NID2, NPY2R, NR5A2, NUTF2, OGDHL, ONECUT1, OPN3, OSBPL11, OTUD7B, P3H1, PALMD, PCDH10, PCSK2, PHACTR4, PHLDB2, PIGM, PIGZ, PITPNM2, PLBD1, PLBD2, PLEKHA2, PLSCR3, PPARGC1B, PPIP5K2, PRDM6, PRRX1, PTMA, PWWP3B, RAB3IL1, RABGEF1, RALGDS, RANBP17, RANBP2, RBM11, RBM24, RBMS3, RERE, RHOBTB1, RHOJ, RNF150, RNF169, SASS6, SCRIB, SCUBE3, SGSM1, SHC1, SHC2, SHISA2, SHROOM2, SHROOM4, SIK3, SLC12A5, SLC16A12, SLC25A24, SLC25A43, SLC31A2, SLC33A1, SLC38A4, SLC44A5, SMAP2, SMOC2, SNU13, SRGAP3, STAC, STEAP3, TAFA4, TBC1D22A, TBC1D4, TBC1D8, TBCEL, TENT5D, TINAGL1, TMEM196, TMEM63A, TMEM87B, TRERF1, TRIM55, TRIM66, TTYH2, UACA, UBASH3B, UBR1, VAMP1, VAT1, XPO4, YBX3, ZBTB35, ZC3H10, ZFP90, ZNF280D, ZNF354A
Column: pone.0091894.s008.xls-Sheet1-Table_S7_Novel_predicted_target_genes_of_ER-α-regulating_miRNAs
Caption: known MTIs, we finally obtained 1709 predicted target genes of ER-α-regulating miRNAs (Figure 3A, **Table S7**)  Novel predicted target genes of ER-α-regulating miRNAs. (XLS)  Click here for additional data file

Genes (213): ABR, ADCY1, ADCY7, ADRB1, ALG6, ALPK2, ANKHD1, ASB7, ATP10A, ATP11A, ATP1A2, ATP2B2, ATP2C1, ATP6V1E1, BCAR3, BNIP5, BRD10, CASK, CC2D1A, CCDC152, CCDC82, CCM2, CDC42BPA, CDK13, CHD2, CHD5, CHST1, CIPC, CNGA3, CNR1, CS, CSF2RB, CSPP1, CYB561D1, DCUN1D1, DDX3Y, DENND1A, DENND5B, DGKG, DHRS3, DKK3, DNAJB1, DNAJC16, DNM3, DOCK3, DRD1, DSCAM, DSEL, DTNA, EDARADD, EMX2, EPHB3, EPHX4, EPN2, EPS15, EREG, ERI1, ESRP1, EVI5L, FAM114A1, FAM234B, FAM43A, FBXO48, FIBIN, FKBP15, FLNC, FOXD4L1, FRAS1, FRK, FRMD4A, FRMPD2, GALNT12, GDA, GLB1L3, GLRA3, GNPDA2, GPCPD1, GPR153, HEXIM1, HIC1, HIP1, HS2ST1, ICA1L, IGSF8, IL12B, IL1R1, INO80, INTS6, IRAK4, ITPRIPL2, IYD, JAKMIP1, KCNA4, KCNH7, KCNIP4, KCNT2, KIF3A, LRIG1, LRP2, LRRK1, LY75, LYPLA1, MAGEB2, MAGI2, MASTL, MBD5, MBNL2, MEMO1, MOSMO, MPP2, MPPED2, MYH1, NAALADL2, NAP1L5, NBEAL2, NCALD, NDUFA3, NF1, NLGN4Y, NME7, NPAS3, NRK, NUAK1, OTUB1, PACS1, PAX9, PCDH15, PCDHA2, PDCD1LG2, PDE4A, PDE4B, PI15, PIKFYVE, PIP4K2B, PKP4, PLA2G10, PLAA, PLCXD3, POM121C, POSTN, PPM1A, PRDM10, PRRG1, PSD, PSME3IP1, R3HDM2, RAF1, RALGPS1, RBM20, RBM25, RBPMS2, RCOR3, RFX1, RIN2, RNF216, RORA, RPS6KA2, SACK1F, SAMD8, SAR1B, SBF2, SHB, SLC24A3, SLC25A12, SLC25A34, SLC26A7, SLC2A13, SLC37A1, SPOCK1, SPSB4, STXBP4, SULF1, SYN1, SYNM, SYT11, SYT6, TAGAP, TBR1, TCIM, TGM3, THBD, TMEM47, TMOD1, TNFAIP6, TNFRSF12A, TOX3, TRIM23, UBXN2B, ULK2, USP12, UTY, VAT1L, VCPIP1, VRK3, VSTM2B, VTI1A, WDFY3, WDR36, WDR44, WWP1, XYLT1, YAF2, YTHDF2, ZBTB11, ZBTB7B, ZDHHC23, ZIC4, ZNF287, ZNF597, ZNF654, ZNF710, ZNF831, ZPLD1
Column: pone.0091894.s008.xls-Sheet1-Unnamed_1

Genes (213): ABCA12, ABCB9, ACSL6, ADAMTS10, ADAMTSL3, ADCY6, ADRA2B, AGRN, AHCYL2, AIDA, ALDH4A1, ANGEL1, ANKRD50, ANO6, APBA2, APLN, ARB2A, ARHGAP17, ARHGAP20, ARHGEF6, ARL15, ASAH1, ASPH, ATXN10, ATXN7L3, B3GNT7, B4GALNT4, BAHCC1, BCORL1, BHLHE41, BIRC6, BMP3, BRSK1, BTLA, CA10, CABP1, CACNA2D3, CADM3, CAMKV, CAPN6, CASR, CCNYL1, CD163, CDYL, CERCAM, CHD7, CISD1, CLDN11, CLK3, CNOT1, COL21A1, COLQ, CREB3L1, CSRNP1, CYTH3, DACH1, DCAF10, DCLK1, DCLRE1C, DDX52, DENND4B, DNAJC21, DOLPP1, DSCAML1, DTX4, ENDOU, EXOC3L2, EYA1, FADS1, FAM117B, FAM184A, FBLN2, FBXL20, FBXO45, FCHSD1, FERMT2, FNBP4, FNDC5, FNTA, GALC, GAP43, GLRA2, GLRX5, GNG2, GPR158, GPR161, GRAMD1B, GRAMD1C, GRIA3, GRK2, GRM2, HOOK2, HYCC1, IL10RA, IL21R, INPP1, IP6K1, IPO8, ISLR, ITGA5, ITIH5, ITK, KCNA7, KCNAB1, KCNJ3, KCNK2, KCTD6, KHDRBS2, LIMK1, LMO2, LPP, MAN2A2, MAPK1IP1L, MAPKAPK3, MATN1, MDFI, MRC2, MS4A2, MSMP, MTURN, MYLK4, NAA20, NCAN, NDP, NDRG3, NEK2, NEMP2, NGFR, NKAIN1, NNAT, NPEPPS, NRBF2, NRG3, NRP2, NUMBL, NUP188, OLA1, OSCP1, P3H2, PALM2AKAP2, PCDH11X, PCDH11Y, PCDH17, PCDH9, PCM1, PCNX1, PGP, PIP5K1B, PLA2G15, PLAGL1, PLEKHG3, PLPP3, PPP2R3A, PSMA1, PTGER3, PTPRB, PTPRR, RAB4B, RASGEF1B, RASSF5, RIC8A, RIPOR2, RTL3, RUVBL2, SCHIP1, SDC4, SEMA5B, SFXN4, SGIP1, SH2D2A, SIRPA, SLC13A3, SLC22A17, SLC30A3, SLC6A1, SLC7A6OS, SLFN5, SOX11, SPIDR, SPRY4, SRL, ST3GAL6, SYNC, TAPT1, TBC1D30, TFAP2B, TFAP2D, TFPI, TMEM38B, TMUB1, TOMM40L, TRAK1, TRIM39, TTYH3, TYRO3, UAP1, UBN1, UBXN10, USF3, VGLL2, VPS37C, WIPF2, WIPI2, WNK4, WNT4, YWHAQ, ZC3H6, ZNF518B, ZNF691, ZNF777, ZNF827, ZYX, ZZZ3
Column: pone.0091894.s008.xls-Sheet1-Unnamed_2

Genes (214): ACOX1, ACTR3B, ADA, ADAMTS17, ADAMTS7, ADGRA3, AFAP1, ALPK1, ANGPT2, ANGPTL2, ANO4, APLF, ARHGAP6, ARHGEF4, ATG4B, ATP2B3, B3GLCT, B4GALNT1, BCL9L, BZW2, C2CD4A, CACNA1D, CACNB3, CADM4, CALML4, CAMK1G, CBFA2T3, CCN4, CCNG2, CEMIP, CEP68, CFAP418, CNTN2, COL4A6, COL7A1, CPLX1, CPLX2, CRAMP1, CRISPLD1, CTNND2, CUX2, DLG2, DORIP1, DPF1, DPYSL4, ECE2, ELMOD1, ELOVL6, EML1, EML5, ENTPD4, ERP44, ESYT3, EXTL2, FAM107A, FAM13A, FAM78A, FASTKD5, FAT2, FAT4, FBXO10, FBXO30, FCSK, FGD6, GALNT5, GDF6, GHR, GK, GLTP, GOLM1, GOSR2, GPC1, GPR85, GPX7, GRIA4, GRIN2D, HAS3, HCN3, HINT3, HMCN1, HNF4G, HORMAD2, HPCAL4, ICOS, IER3, IGLON5, INA, INSM2, KALRN, KCNJ1, KCNS3, KCTD8, KLHL31, LGI1, LHX8, LPAR6, LPCAT1, LRRC7, LYPLAL1, MAGI3, MAP3K4, MAPKBP1, MED14, MFAP2, MGAT5B, MICU3, MIER2, MIGA2, MRAS, MTSS2, MYH10, MYRIP, NAB1, NAMPT, NAP1L3, NAV2, NCKAP5L, NEFM, NEURL4, NEUROD4, NEUROG1, NEXMIF, NFKBID, NFX1, NIPAL4, NRIP2, OLFM3, OLIG3, OPHN1, OSBPL10, PANK1, PAPSS2, PATZ1, PDE10A, PDE3A, PDE7B, PDP1, PDZK1IP1, PHOSPHO1, PID1, PIGH, PIK3R2, PLCH1, PLEKHH1, PNKD, PPM1H, PPP4C, PRKD1, PRPF19, PTPRM, RALBP1, RALGAPB, RAP1GDS1, RASGRP4, RAVER2, RCAN1, RCAN2, RELN, RELT, RGPD8, ROCK2, RS1, RXFP2, SCN2A, SDR42E1, SEC62, SERPINF2, SHC4, SHE, SLC12A6, SLC22A7, SLC35F3, SLC9A4, SLC9A9, SLCO5A1, SLFN13, SNAP25, SNN, SPCS2, STAB2, STAC2, STIM2, SVIP, SVOP, TAF11, TFAP2C, TLK2, TMEM169, TMTC2, TRARG1, TRIM41, TRIM67, TRPC6, TRPM4, TSEN54, TXN2, UBE2NL, UBTF, UNC13C, VAV2, VIP, VPS26B, WSCD2, XKR6, YPEL3, ZBTB40, ZCCHC17, ZCCHC24, ZFAND3, ZKSCAN2, ZNF329, ZNF385A, ZNF783, ZSWIM4
Column: pone.0091894.s008.xls-Sheet1-Unnamed_3

Paper: PMC3948898 (part 2 of 3)
